Paper: PMC9954647
Source: Rummagene, which extracts columns of genes from supplementary tables. Genes are given as human symbols even where the study used another organism, and not in the table's order.

Column: cells-12-00545.nxml--Gene_Target
Caption: in Supplementary Table S1. The probes used for the qPCR analysis are listed in **Table 4**  Probes/primersACTβChATGAPDHGFAPHB9ISL1MAP2MBPNANOGOCT4OLIG2PAX6SIM1VSX2
Genes (12): MNX1, ISL1, GAPDH, SIM1, GFAP, MBP, NANOG, OLIG2, POU5F1, PAX6, MAP2, VSX2
